Source: Rummagene, which extracts columns of genes from supplementary tables. Genes are given as human symbols even where the study used another organism, and not in the table's order.

Genes (20): BNIP3 CXCR4 EGFR EPAS1 MAP2K1 MAP2K7 MAPK1 MAPK15 MAPK3 MAPK7 MAPK8IP1 MAPK8IP2 MAPK8IP3 MAPKAPK2 MAPKAPK3 MMP2 MMP9 TGFB1 VEGFA ZHX2
Column: 41419_2020_2541_MOESM1_ESM.docx-0-Gene
Caption: and quantitative real-time PCR respectively (Detail information of lentivirus was collected in Supplementary Table **S1**)  Supplementary Table

Paper: PMC7206010
